Paper: PMC12213808
Source: Rummagene, which extracts columns of genes from supplementary tables. Genes are given as human symbols even where the study used another organism, and not in the table's order.

Column: Table1.xlsx-Sheet1-Table_S1_Information_about_619_inflammation_related_genes
Genes (542): A2M, ABCF1, ACER3, ACKR1, ACKR2, ACOD1, ACVR1, ADAM8, ADCY1, ADCY8, ADGRE2, ADGRE5, ADM, ADORA1, ADORA2A, ADORA3, ADRA2A, AFAP1L2, AGER, AGTR1, AGTR2, AHSG, AIF1, AIM2, AIMP1, AKT1, ALOX15, ALOX5, ALOX5AP, ANO6, ANXA1, AOC3, AP3B1, APCS, APOA2, APOL2, APOL3, APP, ASH1L, ASS1, ATRN, AXL, AZU1, B4GALT1, BCL6, BDKRB1, BDKRB2, BLNK, BMP2, BMP6, BMPR1B, BPGM, BTK, C1QA, C2CD4A, C2CD4B, C3, C3AR1, C4A, C4B, C4B_2, C5, C5AR1, C5AR2, CALCA, CAMK1D, CAMK4, CAMP, CARD18, CARD8, CASP4, CASP7, CCL1, CCL11, CCL13, CCL14, CCL15, CCL16, CCL17, CCL18, CCL19, CCL2, CCL20, CCL21, CCL22, CCL23, CCL24, CCL25, CCL26, CCL3, CCL3L1, CCL4, CCL4L1, CCL5, CCL7, CCL8, CCR1, CCR2, CCR3, CCR4, CCR5, CCR6, CCR7, CCRL2, CD14, CD163, CD180, CD36, CD40, CD40LG, CD44, CD5L, CD6, CD68, CD96, CDO1, CEBPB, CELA1, CERS6, CHI3L1, CHIA, CHST1, CHST2, CHST4, CHUK, CIITA, CLEC7A, CLU, CMKLR1, CNR2, CNTF, CRH, CRHBP, CRP, CSF1, CSF1R, CSRP3, CTNNBIP1, CUL3, CX3CL1, CX3CR1, CXCL1, CXCL10, CXCL11, CXCL13, CXCL2, CXCL3, CXCL5, CXCL6, CXCL8, CXCL9, CXCR2, CXCR3, CXCR4, CXCR6, CYBA, CYBB, CYP26B1, CYSLTR1, DAB2IP, DHRS7B, DHX9, DPEP1, ECM1, EIF2AK1, ELANE, ELF3, EPHA2, EPHB6, EPO, EXT1, F11R, F12, F2, F2R, F2RL1, F3, F7, F8, FASN, FCGR1A, FCGR2B, FCGR3A, FFAR2, FFAR3, FFAR4, FN1, FOLR2, FOS, FOXP3, FPR1, FPR2, FPR3, FUT4, FUT7, GAL, GATA3, GBP5, GGT5, GPER1, GPR32, GPR33, GPR68, GRN, GSDMD, HAMP, HAVCR2, HCK, HDAC4, HDAC5, HDAC9, HIF1A, HK1, HLA-DRB1, HMGB1, HMGB2, HMOX1, HNRNPA0, HP, HPR, HPSE, HRH1, HRH4, HSPG2, HYAL1, HYAL3, IDO1, IFI16, IFNA2, IFNG, IFNGR1, IFNGR2, IGFBP4, IKBKB, IKBKG, IL10, IL10RB, IL13, IL15, IL17A, IL17B, IL17C, IL17D, IL17F, IL17RA, IL17RC, IL17RE, IL18, IL18R1, IL18RAP, IL1A, IL1B, IL1R1, IL1RAP, IL1RN, IL20RB, IL22, IL23A, IL23R, IL25, IL27, IL2RA, IL31RA, IL33, IL33R, IL34, IL36A, IL36B, IL36G, IL36R, IL36RN, IL37, IL38, IL4, IL4R, IL5, IL5RA, IL6, IL6R, IL9, INS, IRAK2, IRF5, IRGM, ITCH, ITGAL, ITGAM, ITGB1, ITGB2, ITGB6, ITIH4, JAK2, JAM3, JUN, KDM6B, KIT, KL, KLKB1, KLRG1, KNG1, KRT16, LACC1, LAT, LBP, LGALS9, LIAS, LIPA, LOXL3, LRP1, LTB4R, LTB4R2, LXN, LY75, LY86, LY96, LYN, LYZ, MACIR, MAP2K3, MAPKAPK2, MAPT, MBL2, MDK, MEFV, MEP1B, MFHAS1, MGLL, MIF, MMP25, MRGPRX1, MSMP, MT1X, MTOR, MYD88, MYLK3, NAIP, NCR3, NDST1, NFAM1, NFATC3, NFATC4, NFE2L2, NFKB1, NFKBIB, NFKBID, NFKBIZ, NFX1, NINJ1, NKG7, NKIRAS2, NLRC4, NLRP1, NLRP10, NLRP2, NLRP3, NLRP4, NLRP6, NLRP9, NOD1, NOS2, NOTCH1, NOTCH2, NOX1, NOX4, NR1H4, NR3C1, NRROS, NUPR1, ODAM, OGG1, OLR1, OPRM1, ORM1, ORM2, P2RX1, P2RX7, PARK7, PARP4, PBXIP1, PF4, PF4V1, PIK3CD, PIK3CG, PJA2, PLA2G10, PLA2G2A, PLA2G2D, PLA2G2E, PLA2G3, PLA2G4B, PLA2G4C, PLAA, PLD3, PLD4, PLGRKT, PLP1, PLSCR1, PNMA1, POLB, PPBP, PRCP, PRDX2, PRDX5, PRKCQ, PRKCZ, PRKD1, PROK2, PSEN1, PSTPIP1, PTAFR, PTGDR, PTGER1, PTGER2, PTGER3, PTGER4, PTGFR, PTGIR, PTGS2, PTN, PTX3, PXK, PYCARD, PYDC2, PYDC5, RAB44, RAC1, RARRES2, RASGRP1, RBPJ, REG3A, REG3G, REL, RELA, RELB, RIPK1, RIPK2, RPS6KA4, RPS6KA5, RTN4, S100A12, S100A8, S100A9, S1PR3, SAA1, SAA2, SAA2-SAA4, SAA4, SCG2, SCN11A, SCN9A, SCNN1B, SCUBE1, SCYL1, SCYL3, SDC1, SELE, SELP, SEMA7A, SERPINA1, SERPINA3, SERPINF2, SETD4, SIGIRR, SIGLEC1, SLAMF1, SLAMF8, SLC11A1, SLC18A2, SMAD1, SMO, SMPDL3B, SNAP23, SNCA, SPHK1, SPINK7, SPP1, STAB1, STAT3, STK39, SYK, TAC1, TAC4, TACR1, TBK1, TBXA2R, TCIRG1, TFR2, TFRC, TGFB1, THBS1, THEMIS2, TICAM1, TICAM2, TIMP1, TIRAP, TLR1, TLR10, TLR2, TLR3, TLR4, TLR5, TLR6, TLR7, TLR8, TLR9, TMEM258, TMIGD3, TNF, TNFAIP3, TNFAIP6, TNFRSF1A, TNFRSF1B, TNFRSF4, TNFSF4, TNIP1, TNIP2, TNIP3, TOLLIP, TPST1, TRAF3IP2, TREM2, TREX1, TRIL, TRIM55, TRPV1, TSPAN2, TUSC2, TYROBP, UCN, UGT1A1, UMOD, UNC13D, VCAM1, VNN1, VPS54, WDR83, WNK4, XCL1, XCL2, XCR1, ZC3H12A, ZNF580
